Gene lists read by software from the paper's tables and supplementary files (Rummagene). Names were converted to human gene symbols, whatever the organism studied; row order is not kept.

Genes (22): GRHPR, S100A8, DTNBP1, STEAP4, RRM2, RAB27A, HLA-DQB2, ACER3, TNFSF4, NREP, ABRACL, KDM4B, SMARCB1, LSM10, S100P, TP53TG3, HLA-DQB1, LAT2, APLP2, P2RY13, MRPS24, PROK2
Column: 1465-9921-9-20.nxml--Gene_Symbol
Caption: B-cells from five Caucasian patients with severe IPAH (mean age 46 ± 8.**1**)  Up-regulated genes in IPAH vs. controls: at least 1.3 fold up-regulated in GCOS and GSSDEFA1 /// DEFA3S100PPROK2S100A8HLA-DQB1RRM2P2RY13STEAP4TP53TG3DKFZp434L142LYZ /// LILRB1RAB27ASMARCB1C5orf13LOC439987APLP2PHCAGRHPRJMJD2BTNFSF4HLA-DQB2LAT2MGC24665DTNBP1LSM10C6orf115MRPS24

Paper: PMC2262076
